Paper: PMC13192164
Source: Rummagene, which extracts columns of genes from supplementary tables. Genes are given as human symbols even where the study used another organism, and not in the table's order.

Column: 12964_2026_2788_MOESM3_ESM.xlsx-Membrane_markers-Gene_Symbol
Genes (624): AAAS, AARS2, ABCD3, ABHD12, ACADM, ACADVL, ACAT1, ACLY, ACOT1, ACOT8, ACOT9, ACSL3, ACTB, ACTBL2, ACTN1, ACTR2, ACTR3, ADPGK, ADSS2, AFG3L2, AGK, AGPS, AHCY, AHNAK, AHSA1, AIMP2, ALB, ALCAM, ALDH18A1, ALDH2, ALDH3A2, ALDH3B2, ALDH4A1, ALDH7A1, ALDOA, ALG2, ANGPTL4, ANKHD1, ANKRD13B, ANXA1, ANXA2, ANXA7, AP1M1, AP2B1, AP2M1, APMAP, APP, ARHGAP1, ATAD3A, ATIC, ATP1A1, ATP1B1, ATP1B3, ATP2A2, ATP2B4, ATP5F1A, ATP5F1B, ATP5ME, ATP5MF, ATP5MG, ATP6AP1, ATP6V1C1, ATP6V1H, AUP1, BAG6, BASP1, BAZ1B, BAZ2B, BCS1L, BEX5, BLTP3B, BPNT2, BSG, BYSL, CA9, CACNA1H, CAD, CALR, CAND1, CANX, CAP1, CAPG, CAT, CAVIN1, CCAR2, CCDC47, CCT3, CCT4, CCT6A, CCT7, CCT8, CD109, CD44, CD47, CD63, CD9, CDC42BPG, CDH3, CEACAM1, CEP290, CHCHD2, CHD4, CKAP4, CKAP5, CKMT1A, CLTC, CMAS, CNFN, CNP, CNTN1, COASY, COL17A1, COPA, COPG2, CORO1B, CORO1C, CPAMD8, CPD, CPNE1, CPT1A, CS, CTNNA1, CTNNA2, CTNNB1, CTNND1, CTSD, CYFIP1, CYP27B1, CYP2S1, CYP4F3, CYP51A1, DARS1, DBF4, DBNL, DCD, DCTN1, DDOST, DDRGK1, DDX19B, DDX21, DDX39A, DDX3X, DDX47, DDX5, DDX56, DENND10, DHODH, DHRS7, DHRS7B, DHX9, DLAT, DLG1, DLST, DMRT1, DNAJA1, DNAJB1, DNAJB12, DNPEP, DSC2, DSG1, DSG2, DSG3, DSP, DYNC1H1, DYNC1LI1, ECH1, ECM1, EEF1A1, EEF1G, EEF2, EFNB1, EFTUD2, EGFR, EHBP1L1, EHD4, EIF2S3, EIF3A, EIF3D, EIF3E, EIF3F, EIF4A1, EIF4A2, EIF4A3, EIF4ENIF1, EIF4G1, EIF4G2, ELAVL1, EMC1, ENO1, ENSA, EPHX1, EPPK1, EPRS1, EPS15, ERGIC2, ERLIN1, ERLIN2, ERO1A, ERP44, ESYT1, ETF1, F11R, F3, FAF2, FAR1, FARS2, FASN, FASTKD4, FAT3, FDFT1, FDXR, FECH, FEN1, FH, FKBP8, FKRP, FLII, FLNA, FLNB, FLOT1, FLOT2, FOXD1, FRMD8, FSCN1, FTL, GALNT2, GANAB, GAPDH, GBF1, GCDH, GCN1, GDAP1, GFM1, GFPT2, GGCX, GHDC, GLUD1, GNA11, GNA13, GNA15, GNAI2, GNAI3, GNAQ, GNAS, GNB2, GOLT1B, GOT2, GPD2, GTPBP4, H4C9, HACL2, HADHA, HADHB, HK1, HLA-A, HLA-B, HLA-C, HLA-E, HM13, HNRNPH1, HNRNPK, HNRNPM, HNRNPU, HSD17B4, HSDL2, HSP90AA1, HSP90AB1, HSP90B1, HSPA1A, HSPA1L, HSPA5, HSPA8, HSPA9, HSPB1, HSPD1, HSPE1, HYOU1, IARS1, IARS2, ICAM1, IDH2, IFITM1, IGF2BP1, IGSF3, IKBIP, ILF2, ILF3, IMMT, INF2, INTS3, IQGAP1, IRS2, ITGA2, ITGA3, ITGA6, ITGB1, ITGB4, ITPK1, JUP, KPNA2, KPNA6, KPNB1, KPRP, KRT1, KRT10, KRT13, KRT14, KRT15, KRT16, KRT17, KRT18, KRT2, KRT27, KRT5, KRT6A, KRT6B, KRT72, KRT78, KRT8, KRT9, KTN1, LAMA3, LAMB3, LAMC2, LAMP1, LEMD2, LEMD3, LGALS1, LGALS3, LGALS3BP, LMAN1, LMNA, LMNB1, LMNB2, LNPEP, LNPK, LPCAT1, LPCAT4, LRPPRC, LRRC59, LYN, MACROH2A1, MAP2K1, MATR3, MAVS, MBOAT7, MCM7, MFN1, MFN2, MGAT1, MIA2, MICU1, MMGT1, MMP1, MMP10, MMP14, MMRN1, MPDU1, MT-CO2, MTA2, MTDH, MVP, MX1, MYBBP1A, MYH14, MYH9, MYL6, MYO1B, MYO1C, MYOF, NAV1, NCEH1, NCLN, NCSTN, NDC1, NDRG1, NDUFAF7, NDUFS1, NDUFS2, NDUFV1, NFS1, NIBAN2, NIPBL, NNT, NOC4L, NOMO2, NOP56, NOP58, NOP9, NPTN, NSDHL, NT5E, NUMA1, NUP107, NUP153, NUP155, NUP205, NXN, OAS2, OAS3, OAT, OLA1, P4HA1, P4HA2, P4HB, PABPC4, PACSIN3, PCBP1, PCBP2, PCK2, PDCD6IP, PDIA3, PDIA4, PDIA6, PELP1, PGK1, PGRMC2, PHB1, PHB2, PHGDH, PI4K2A, PICALM, PIGS, PIGT, PKM, PKP1, PKP2, PKP3, PLAU, PLEC, PLIN3, PLXNB2, PML, PMPCB, PNKP, POFUT1, PON2, POR, POTEE, PPME1, PPP1R13L, PPP2R1A, PPP2R5E, PREB, PRKAR2A, PRKDC, PRSS3, PSMC1, PSMC2, PSMC3, PSMC4, PSMC5, PSMC6, PSMD11, PSMD13, PSMD2, PSMD5, PTBP1, PTK7, PTPN1, PVR, PXN, PYGB, RAB10, RAB14, RAB3GAP2, RAC1, RAD50, RALA, RARS1, RBM14, RBM14-RBM4, RBMX, RBP1, RDH14, REPIN1, RETSAT, RFC2, RMDN3, RNH1, RPL10A, RPL13, RPL13A, RPL18, RPL18A, RPL19, RPL3, RPL4, RPL6, RPL7, RPL7A, RPLP0, RPN1, RPN2, RPS2, RPSA, RRBP1, RRP12, RRP8, RSL1D1, RTN4, RUVBL2, SACK1H, SAMM50, SCAMP2, SCAMP3, SCARB2, SCCPDH, SDHA, SEC22B, SEC24C, SERPINB1, SERPINB2, SERPINH1, SF3B1, SFPQ, SFXN3, SGPL1, SHMT2, SLC16A1, SLC1A5, SLC25A12, SLC25A13, SLC25A24, SLC25A3, SLC25A5, SLC27A3, SLC2A1, SLC35A3, SLC3A2, SLC44A1, SLC6A8, SLC7A5, SMARCA4, SMC1A, SMC3, SND1, SNRNP200, SPTAN1, SPTBN1, SPTBN2, SPTLC1, SPTLC2, SQOR, SQSTM1, SRC, SRPRA, STOML2, STT3A, STX8, SUCLA2, SUMO2, SUN1, SUN2, SVIL, SYPL1, TACSTD2, TAP1, TAP2, TAPBP, TAPBPL, TARDBP, TBC1D20, TBL2, TCP1, TCP11, TFG, TFRC, THBS1, THOC2, TIMM44, TKT, TLN1, TLR7, TMCO1, TMEM209, TMEM214, TMEM43, TMOD3, TMPO, TNC, TOM1, TOP1, TOP2A, TOR1AIP1, TOR4A, TPBG, TPP1, TRABD, TRAP1, TRIM29, TRMT5, TRMT9B, TTYH3, TUBA1C, TUBA4A, TUBB, TUBB2A, TUBB2B, TUBB3, TUBB4B, TUBB6, TUFM, TYMP, UBB, UFSP2, UGP2, UNC45A, UQCRC1, UQCRC2, VASP, VAT1, VCP, VDAC1, VDAC2, VIM, WARS1, XPO1, XXYLT1, YARS2, YBX1, YME1L1, ZNF326, ZNF407

Column: 12964_2026_2788_MOESM6_ESM.xlsx-Phosphopeptides-Gene_Symbol
Genes (1350): AAK1, ABCA1, ABCC1, ABCF1, ABL2, ABLIM1, ACACA, ACBD3, ACD, ACIN1, ACLY, ACOD1, ACSS2, ACTB, ACTR8, ADAM17, ADAM9, ADAR, ADD1, ADD3, ADNP, ADRB2, AFAP1L2, AFDN, AFF4, AGPS, AHCTF1, AHNAK, AHNAK2, AJUBA, AKAP11, AKAP13, AKT1S1, ALDOA, ALYREF, AMOTL2, ANAPC1, ANK1, ANKIB1, ANKS1A, ANKZF1, ANO6, ANXA1, ANXA2, AP1S1, AP2A1, AP3D1, APBB2, APC2, ARFGAP2, ARFGEF1, ARFGEF2, ARFIP1, ARFIP2, ARHGAP1, ARHGAP12, ARHGAP21, ARHGAP23, ARHGAP29, ARHGAP32, ARHGAP35, ARHGAP45, ARHGAP5, ARHGEF1, ARHGEF11, ARHGEF12, ARHGEF16, ARHGEF18, ARHGEF2, ARHGEF28, ARHGEF35, ARHGEF5, ARHGEF7, ARID1A, ARID3A, ARPC1B, ARPC5L, ASAP1, ASCC3, ASPSCR1, ATF2, ATF7IP, ATG13, ATG9A, ATL2, ATP2B1, ATP2B4, ATRIP, ATRX, ATXN1, ATXN1L, ATXN2, ATXN2L, B4GALT1, BACC1, BAD, BAG3, BAG6, BAHD1, BAIAP2L1, BASP1, BAZ1A, BAZ1B, BAZ2A, BCAR3, BCL11A, BCL2L12, BCL9L, BCLAF1, BET1L, BICD2, BIRC2, BLOC1S3, BMS1, BNIP3, BOD1L1, BOD1L2, BOP1, BPTF, BRAP, BRD1, BRD2, BRD4, BUD13, C11orf58, C19orf47, C1orf116, C1orf226, C2CD4C, CAAP1, CAD, CAMSAP1, CAMSAP2, CAMSAP3, CANX, CAPG, CAPRIN2, CARHSP1, CARMIL1, CASC3, CASK, CAST, CBX3, CBX8, CCAR1, CCAR2, CCDC146, CCDC6, CCDC82, CCDC86, CCDC88A, CCDC9, CCDC9B, CCNL1, CCNY, CCNYL1, CCZ1B, CD276, CD44, CDC42BPB, CDC42EP1, CDC42EP2, CDC42EP3, CDC42EP4, CDCA5, CDCA8, CDCP1, CDK1, CDK11B, CDK12, CDK13, CDK16, CDK17, CDK18, CDYL, CEBPB, CENPB, CENPT, CEP170, CEP170B, CEP55, CETN2, CGN, CHAF1B, CHAMP1, CHD1, CHD2, CHD3, CHD4, CHD7, CHD8, CHD9, CHEK1, CHLSN, CHMP2B, CHORDC1, CHTF18, CIAPIN1, CIC, CKAP4, CLASP1, CLASP2, CLASRP, CLIP1, CLIP2, CLK3, CLMB, CLN3, CLN6, CNOT12, CNOT4, COG1, COG3, COL17A1, COPA, COPB2, CRACR2A, CRCT1, CRIP2, CRTC2, CRTC3, CRYBG2, CSE1L, CSF1, CSNK1D, CSNK1E, CTNNA1, CTNNB1, CTNND1, CTPS1, CTR9, CTTN, CTTNBP2, CTTNBP2NL, CUL4A, CUX1, CWC25, CYBRD1, DAGLB, DAXX, DBN1, DBNL, DBR1, DCAF1, DCAF5, DCBLD2, DCP1A, DDB2, DDI2, DDX10, DDX17, DDX20, DDX21, DDX24, DDX42, DDX51, DDX54, DDX59, DEK, DGCR8, DHCR7, DHX16, DHX29, DHX57, DIDO1, DIP2B, DKC1, DLG1, DLG5, DLGAP4, DLX6, DMAP1, DNAH5, DNAJC2, DNAJC5, DNTTIP2, DOCK5, DOCK7, DOT1L, DPF2, DSC3, DSG2, DSG3, DSP, DTD1, DTX3L, DUSP6, DYNC1LI1, DYNC1LI2, DYRK1A, EBAG9, EDC4, EEF1D, EEF2K, EFHD2, EFNB1, EGFR, EHBP1, EHBP1L1, EI24, EIF2A, EIF2AK4, EIF3C, EIF3G, EIF4B, EIF4EBP1, EIF4G1, EIF4G2, EIF4G3, EIF5B, ELAVL1, ELF4, ELL, EMD, EML3, EML4, EMSY, EP400, EPB41L1, EPHA2, EPHB2, EPN1, EPN3, EPPK1, EPRS1, EPS15, EPS15L1, EPS8L2, ERBB2, ERBIN, ERCC5, ERCC6, ERF, ESF1, ESYT2, ETV6, EVA1A, EXOSC9, EZH2, F2R, FAM117B, FAM120A, FAM193A, FAM76B, FASN, FAT2, FBXL20, FCHO2, FERMT1, FGD4, FGD6, FIP1L1, FKBP15, FLII, FLNA, FLNB, FLYWCH2, FMN1, FMNL2, FNBP1, FNBP1L, FNBP4, FNDC3B, FOSL2, FOXA1, FOXC2, FOXJ3, FOXK1, FOXK2, FOXL2, FOXO3, FOXQ1, FRMD4B, FRMD6, FRYL, FTH1, FYTTD1, FZD6, G3BP1, G3BP2, GAPDH, GAPVD1, GARRE1, GATAD2A, GATAD2B, GBF1, GCFC2, GFPT1, GFPT2, GGT7, GIGYF1, GIGYF2, GIT1, GLRX3, GNG12, GNL1, GOLGA4, GORASP1, GOSR1, GPBP1L1, GPHN, GPN1, GPR39, GPRC5A, GPS1, GPSM1, GRB7, GRIK1, GRK2, GSDMD, GSK3B, GTF2B, GTF2F1, GTF2I, GTF3C1, GTF3C2, GTF3C4, GTPBP1, H1-2, H3C14, H4C9, HACD3, HBS1L, HCAR2, HDAC7, HDAC9, HDGF, HDGFL2, HELZ, HELZ2, HERC1, HEXIM2, HIRIP3, HIVEP1, HJURP, HMGA1, HMGA2, HMGCS1, HMGN1, HMGN4, HNRNPA1, HNRNPA2B1, HNRNPC, HNRNPD, HNRNPDL, HNRNPH1, HNRNPH3, HNRNPK, HNRNPM, HNRNPU, HNRNPUL1, HNRNPUL2, HS1BP3, HSF1, HSP90AA1, HSP90AB1, HSPB1, HSPBP1, HSPD1, HSPH1, HUWE1, HYCC2, ICE1, IFI16, IGBP1, IGF2BP2, IGF2R, IGSF3, IL1RAP, ILF3, INCENP, INO80B, INPPL1, INTS1, INTS10, INTS12, IRF2BP1, IRF2BP2, IRF2BPL, IRF3, IRF6, IRS2, ITFG2, ITGA5, ITGA6, ITGB4, ITPKC, ITPR3, ITPRID2, IWS1, JMJD1C, JPT1, JUNB, JUND, JUP, KANK2, KANK4, KANSL1, KAT6A, KAT7, KAZN, KCTD12, KDM1A, KDM2B, KDM3A, KHSRP, KIAA0930, KIAA1217, KIAA1671, KIDINS220, KIF21A, KIF23, KLC1, KLC2, KLC3, KLC4, KLF3, KNL1, KNOP1, KPNA2, KRI1, KRT13, KRT14, KRT15, KRT16, KRT17, KRT5, KRT6A, KRT6B, KRT8, KRTCAP2, KTN1, L3MBTL2, L3MBTL3, LAD1, LAMTOR1, LARP1, LARP4, LARP4B, LAS1L, LBH, LCP1, LEMD2, LEMD3, LENG1, LEO1, LIG3, LIMA1, LMNA, LMNB1, LMNB2, LMO7, LPIN1, LRBA, LRCH3, LRRC18, LRRC41, LRRC47, LRRC8C, LRRFIP1, LRRFIP2, LRWD1, LSG1, LSM12, LSM14A, LSR, LUC7L3, LUZP1, LYST, MACF1, MACROH2A1, MAGED2, MAP1B, MAP1S, MAP2, MAP2K1, MAP3K11, MAP3K20, MAP3K4, MAP3K7, MAP4, MAP4K5, MAP7, MAP7D1, MAPK1, MAPK14, MAPK3, MAPK6, MAPK8IP3, MAPKAP1, MAPKBP1, MAPRE1, MAPRE3, MAPT, MARCKS, MARCKSL1, MARK1, MARK2, MARK3, MAST2, MAST4, MAVS, MB21D2, MBD1, MBOAT7, MCC, MCM2, MCRIP1, MCRS1, MCTP2, MDC1, MECOM, MECP2, MED1, MED13, MED24, MEF2D, MEGF9, MEN1, MEPCE, METTL16, MFAP1, MIA2, MIB1, MICAL1, MICAL2, MICAL3, MICALL1, MIDEAS, MIEF1, MIER1, MINK1, MISP, MKI67, MLF2, MLLT1, MLLT11, MMGT1, MMP1, MNMIP1, MPHOSPH8, MPRIP, MPZL1, MRGBP, MRTFA, MRTFB, MSH6, MT2A, MTA1, MTDH, MTFR1L, MTMR3, MTSS1, MTSS2, MTX3, MVP, MYBBP1A, MYCBP2, MYH9, MYL9, MYO18A, MYO5A, MYO9B, MYOF, N4BP1, NAA30, NAB1, NAB2, NADK, NAP1L1, NAV1, NBEAL2, NBN, NCAPD2, NCBP3, NCOA3, NCOR1, NCOR2, NDE1, NDRG1, NDRG3, NEBL, NECAP2, NEDD1, NEDD4, NEDD4L, NEDD8-MDP1, NEK4, NEK9, NELFA, NELFB, NELFE, NEMF, NES, NEXN, NF1, NF2, NFATC2IP, NFRKB, NHERF1, NHERF2, NHS, NHSL1, NHSL3, NIBAN2, NIFK, NIPAL4, NIPBL, NKAP, NKTR, NMT1, NOC2L, NOL8, NOL9, NOLC1, NOP2, NOP56, NOP58, NPM1, NR2C2, NR2F6, NRBP1, NRDC, NSRP1, NSUN2, NUCKS1, NUCLEOLIN, NUFIP2, NUMA1, NUMB, NUP153, NUP155, NUP160, NUP205, NUP210, NUP214, NUP35, NUP50, NUP88, NUP98, OCIAD1, OFD1, OGFR, OPTN, OR2Z1, ORC1, OSBPL10, OSBPL11, OSBPL3, OSBPL5, OSBPL9, OTUB1, OTUD5, PABIR1, PAK1, PAK2, PAK4, PAK6, PALLD, PALM, PALS1, PANK2, PAPOLA, PAPOLG, PARG, PARN, PARP4, PATJ, PATL1, PAXX, PBDC1, PBRM1, PCBP1, PCDH1, PCF11, PCM1, PCNP, PCNX3, PDCD4, PDE12, PDHA1, PDLIM1, PDLIM2, PDLIM4, PDLIM7, PDPK1, PDS5B, PEA15, PEBP1, PELP1, PFKFB2, PFKFB3, PGAM1, PGAM5, PGK1, PGM1, PGM2, PGM2L1, PGM3, PGRMC1, PGRMC2, PHB2, PHC3, PHF12, PHF2, PHF3, PHIP, PHKA2, PHLDB2, PHRF1, PI4K2A, PI4KB, PICALM, PIEZO1, PIK3C2A, PIP4P1, PIP4P2, PITPNM1, PJA1, PKD2L2, PKM, PKN2, PKP1, PKP2, PKP3, PKP4, PLCH2, PLD1, PLEC, PLEK2, PLEKHA1, PLEKHA5, PLEKHF2, PLEKHG3, PLIN3, PML, PNN, PNPLA6, POF1B, POGZ, POLD3, POLM, POLR1F, POLR1G, POLR2A, POM121, POP1, POU2F1, PPAN, PPFIBP1, PPHLN1, PPIG, PPIL4, PPL, PPME1, PPP1CA, PPP1R10, PPP1R12A, PPP1R13L, PPP1R18, PPP1R2, PPP1R35, PPP1R3D, PPP1R9B, PPP2R5B, PPP4R2, PRAG1, PRCC, PRKAB1, PRKAB2, PRKACB, PRKAR2A, PRKCA, PRKCD, PRKD2, PRKDC, PRKRA, PRMT2IP, PROM2, PROSER2, PRP4K, PRPF40B, PRPSAP2, PRRC2A, PRRC2B, PRRC2C, PSEN1, PSIP1, PSMA3, PSMA5, PSMD11, PSMD2, PSME3, PSMF1, PTDSS2, PTGIS, PTK2, PTK2B, PTPN11, PTPN12, PTPN14, PTPRK, PTPRZ1, PTTG2, PUM1, PUM2, PURB, PWP1, PWWP2A, PXN, QSOX2, R3HDM1, RAB11FIP1, RAB11FIP5, RAB12, RAB2A, RAB3GAP1, RAB7A, RABEP1, RAC1, RAD23A, RAD54L2, RAD9A, RAF1, RAI1, RALGAPA1, RALGAPA2, RALGAPB, RALY, RAMAC, RANBP2, RANBP3, RANGAP1, RAP1GAP, RAPH1, RASA4B, RASAL2, RAVER1, RB1, RB1CC1, RBBP6, RBBP8, RBBP8NL, RBCK1, RBM10, RBM14, RBM15, RBM17, RBM25, RBM34, RBM4, RBM5, RBM6, RBMX2, RBP1, REEP3, RELB, RELCH, REPS1, RER1, RETREG2, RFFL, RHBDF1, RHBDF2, RICTOR, RIF1, RIN1, RIOK1, RIPOR1, RLF, RMDN3, RNF20, RNF31, ROBO1, RPIA, RPL12, RPL23A, RPLP2, RPRD1B, RPRD2, RPS10, RPS14, RPS17, RPS3, RPS6KA1, RPS6KA4, RPS6KB1, RPS6KC1, RPTOR, RPUSD2, RRAGC, RRAS2, RRBP1, RREB1, RRM2, RRP12, RRP1B, RSF1, RSL1D1, RSRC2, RTKN, RTN4, RYR3, S100A11, SACK1A, SACK1B, SACK1C, SACK1G, SACK1H, SAMD1, SAMD4A, SAMD4B, SAMD9, SAMHD1, SAP130, SCAF1, SCAF11, SCAF8, SCAMP3, SCAP, SCD, SCEL, SCFD1, SCNM1, SCRIB, SCYL2, SDAD1, SEC16A, SEC22B, SEC31A, SEC62, SEMA3D, SENP2, SENP3, SERBP1, SERINC1, SETD2, SETX, SF3B1, SFN, SGPP1, SH2D3A, SH2D4A, SH2D5, SH3BP1, SH3BP4, SH3KBP1, SH3PXD2A, SH3RF1, SHANK2, SHTN1, SIK2, SIK3, SIN3A, SIN3B, SIPA1L1, SIRT1, SIRT2, SLAIN2, SLC16A1, SLC20A2, SLC2A1, SLC35H1, SLC37A2, SLC3A2, SLC49A4, SLC66A2, SLC7A5, SLC9A1, SLK, SLTM, SMARCA1, SMARCA5, SMARCC2, SMC3, SMC4, SMC5, SMG1, SMG9, SMN2, SMTN, SNAP23, SND1, SNIP1, SNRNP200, SNRNP70, SNTB2, SNW1, SNX17, SNX2, SNX3, SON, SORBS2, SORBS3, SOX15, SP100, SP110, SP140L, SPAG1, SPAG9, SPECC1L, SPEN, SPHK2, SPINDOC, SPRR2A, SPRR2D, SPRR2F, SPTBN1, SPTBN2, SQSTM1, SRCAP, SRF, SRFBP1, SRGAP1, SRRM1, SRRM2, SRSF10, SRSF11, SRSF2, SRSF6, SRSF9, SSH1, SSH3, SSR1, STARD13, STAT1, STAT3, STAU2, STBD1, STIM1, STIM2, STK10, STK11, STK11IP, STMN1, STOML2, STRIP1, STRIP2, STRN3, STT3B, STUB1, STXBP5, SUDS3, SUGT1, SUN1, SUPT5H, SUPT6H, SUPT7L, SUV39H1, SVIL, SYCP2, SYMPK, SYNE2, SYNPO, SYT7, TAB1, TACC2, TAF12, TAGLN2, TARDBP, TASOR, TASOR2, TBC1D10B, TBC1D15, TBC1D2, TBC1D22A, TBC1D2B, TBC1D4, TBC1D5, TCEA1, TCEAL3, TCF20, TCOF1, TEPSIN, TERF2, TERF2IP, TEX2, TFAP4, TFE3, TFPT, TGFB1I1, TGOLN2, THRAP3, TICRR, TJAP1, TJP1, TJP2, TKT, TLE3, TMBIM1, TMC7, TMCC1, TMCC3, TMEM154, TMEM209, TMEM230, TMEM40, TMEM41B, TMEM51, TMEM87A, TMEM94, TMOD3, TMPO, TMX1, TNC, TNFAIP2, TNFAIP3, TNIK, TNRC18, TNRC6B, TNS3, TNS4, TOM1L1, TOM1L2, TOMM70, TOP2A, TOP2B, TOPORS, TOR4A, TP53, TP53BP1, TP63, TPD52, TPD52L1, TPD52L2, TPI1, TPR, TPRN, TPX2, TRAFD1, TRAM1, TRIM11, TRIM16, TRIM25, TRIM28, TRIM29, TRIM3, TRIO, TRIP10, TRIP12, TRPM7, TRRAP, TSC2, TSC22D4, TTC33, TTC7A, TTC7B, TTLL12, TUBA1C, TWF1, TXLNA, TXLNG, UBA1, UBAP2L, UBE2J1, UBE2O, UBR1, UBR4, UBXN1, UFD1, UHRF1, ULK1, UMPS, UNC13D, UPP1, USP14, USP15, USP19, USP24, USP42, USP6NL, USP7, USP8, UTP18, VAMP3, VAPA, VDAC1, VDAC2, VIPAS39, VIRMA, VPS13B, VPS50, VTI1B, WAC, WAPL, WASHC2C, WDR26, WDR44, WDR46, WDR75, WDR77, WFS1, WIPF2, WIZ, WNK1, WNK4, WRAP53, WTAP, XPO4, XRCC6, XRN2, YAP1, YBX1, YEATS2, YRDC, YTHDC1, YWHAE, YY1, YY1AP1, ZBTB21, ZBTB38, ZBTB7A, ZC3H11A, ZC3H13, ZC3H14, ZC3H15, ZC3H18, ZC3H4, ZC3H7B, ZC3HAV1, ZC3HC1, ZCCHC8, ZDHHC20, ZDHHC5, ZFC3H1, ZFP36L1, ZFP91, ZFR, ZFX, ZFYVE19, ZFYVE26, ZHX3, ZKSCAN1, ZMYND8, ZNF106, ZNF148, ZNF185, ZNF217, ZNF318, ZNF362, ZNF395, ZNF462, ZNF512B, ZNF574, ZNF592, ZNF609, ZNF687, ZSWIM8, ZYX, ZZEF1
